Paper: PMC3736538
Gene lists read by software from the paper's tables and supplementary files (Rummagene). Names were converted to human gene symbols, whatever the organism studied; row order is not kept.

Column: 131306.f1.pdf-0-Gene
Caption: EST sequencing and electronic databases are used for gene profiling by F. V. Peale Jr. (Peale and Gerritsen 2001). Briefly, EST sequencing is creating cDNA libraries from tissues or cells of interest, randomly select clones, and perform a single sequencing reaction on each clone (Adams et al. 1991). The EST approach has been used to identify what can be the most expressed sequences in the human genome. This information can be applied in many ways, for instance, the tissues from the EST libraries are made are known, comparing ESTs identified in libraries made from different tissues allows identification of tissue specific gene expression patterns. Sequence information can be found electronically by gene, tissue, function or disease. The National Cancer Institute Cancer Genome Anatomy Project (NCI CGAP (Strausberg 2001)) database lists 5,394 unique human genes related with the keyword vascular and 145 associated with the process angiogenesis  Click here for additional data file
Genes (27): VEGFA, EFEMP1, FGFR2, FGFR1, THBS1, MPDZ, MMP9, NOS3, ACTG2, HGF, PLAT, NOS2, COL3A1, TIMP3, TRB, THBS4, TIMP2, COL1A2, TGFB2, TEK, AXL, CD44, SENP6, SELE, ARG2, FN1, SST

Column: 131306.f1.pdf-1-ADM
Genes (50): GPSM3, ITGA5, CCN1, CAPRIN1, NOTCH3, DDAH2, NOTCH4, BST2, PLAU, FGFR2, COL1A1, CHD5, CCN2, MMRN1, IL6ST, DVL3, DYNLL1, PECAM1, SNX17, ABCG1, CD93, BMPR2, COL18A1, MMP11, FST, COL4A2, COL5A1, BMP1, HPN, PML, SPARCL1, PGF, CD34, TGFB1, TFPI2, MDK, STC1, ANGPTL2, MGP, THY1, FGF2, MMP2, INHBA, F3, CXCL8, NID2, GJA4, NRCAM, SERPINE1, CXCR4
